Gene lists read by software from the paper's tables and supplementary files (Rummagene). Names were converted to human gene symbols, whatever the organism studied; row order is not kept.

Genes (167): A2M, ABCA1, ABCA3, ACP3, ADAM15, ADAM9, ADAMTSL4, AK1, AKR1B1, ALAD, ALDH3B1, ALDOA, ALK, ANGPT1, ANGPTL2, ANGPTL4, ANPEP, ANXA2, ANXA4, ANXA5, APLN, APLP2, APOE, APP, AQP1, ARF4, ARSA, ARSB, ASAH1, ASS1, ATP1A1, ATP1B3, ATP6AP2, B2M, B3GNT8, BDNF, C1QTNF1, C1RL, C1S, C3, CBLN3, CCS, CD109, CD59, CD63, CD9, CFB, CHRDL2, CLEC3B, CNP, CPD, CPE, CPQ, CSF1, CST3, CSTB, CTBS, CTSB, CTSF, CTSL, CTSO, CTSZ, DDR1, DKK3, DMXL2, DYNC2I1, EBI3, EFEMP1, EGFL7, ENO2, F3, FAM3A, FMOD, FNDC4, GDF11, GGT1, GLIPR1, GREM1, GSN, HAPLN3, HFE, HILPDA, ICAM1, IGFBP2, IGFBP3, IGFBP4, IGFBP6, IGFBP7, IL12A, IL17D, IL4R, IL6, INA, INHBB, ITGBL1, ITM2B, LAMA1, LAMA5, LAMB1, LAMC2, LGALS3, LGALS3BP, LOX, LOXL4, LRRN3, LTBP1, LYPD3, MAN2B1, MDGA1, METRN, MMP3, MOV10, MOXD1, MUC1, NOG, NPPB, NUCB1, OLFM1, PAMR1, PAPPA, PCSK5, PDGFB, PGK1, PLA2G15, PLTP, PRDX5, PROS1, PSAP, PTGDS, PVR, QSOX1, RNASET2, RTN3, SCUBE3, SEMA3C, SEMA3F, SEMA4B, SEMA4F, SERPINA9, SERPINB1, SERPINE1, SERPINE2, SERPING1, SERPINI1, SIAE, SIL1, SMPDL3A, SPINT1, SSC5D, STC1, SVEP1, TCTN1, TG, TGFBI, TIMP1, TIMP3, TMPRSS6, TNFRSF11B, TSKU, TST, UBC, ULBP2, VCAM1, VEGFA, VEGFC, WFDC1, WNT16
Column: 41467_2025_57229_MOESM3_ESM.xlsx-MDM2i_IMR90_secretomes_FPKM-p21_PASP

Genes (105): ACP3, ACTR1A, ADAM15, ADAMTS15, ADAMTSL4, ADM, AK1, ALDOA, ANGPT1, ANGPTL4, ANXA1, ANXA2, ANXA5, APLN, APLP2, AQP1, ARF4, ARL8A, ARSA, ASS1, ATP1B3, ATP6V1B2, ATP6V1D, ATP6V1G1, ATRN, BDNF, C1S, CCL2, CD9, CES2, CHRDL2, CLEC3B, CLU, COL11A1, COL5A2, CPZ, DYNC2I1, EBI3, EDN1, EFEMP1, ENO2, F3, FAM3C, FNDC4, GDF11, GLIPR1, GSN, H2BC12, H2BC21, HBEGF, HILPDA, IGFBP3, IGFBP4, IGFBP7, INHBA, INHBB, KISS1, LAMC2, LAMP2, LGALS3, LOX, LTBP1, MAN2B1, MDGA1, MFAP5, MFGE8, MICA, MOV10, MTCL3, MUC1, NOG, NPPB, PAPPA, PCSK5, PDGFB, PGK1, PLA2G15, PRDX5, PRDX6, PTGDS, PVR, REN, SCUBE3, SERPINA9, SERPINE1, SERPING1, SERPINI1, SPINT1, SPP1, SRGN, SRPX2, SSC5D, STX4, TG, TGFB2, TGFBI, TIMP1, TIMP3, TNFSF18, TSKU, UBC, ULBP2, VEGFA, VEGFC, WFDC1
Column: 41467_2025_57229_MOESM3_ESM.xlsx-MDM2i_IMR90_secretomes_FPKM-RB-depgenes

Genes (34): ABHD15, AGRN, AGT, APOD, CEACAM1, CLCA2, CPE, GAS6, GDF15, HBEGF, IGFBP3, ISG15, LAMA3, LAMC1, LIF, LYNX1, MFGE8, MR1, NTN1, PCSK5, PGF, PLA2G15, PLAT, PLTP, PLXNB1, TGFA, TGFB2, TGFBI, TIMP3, TSKU, VCAN, VGF, VWCE, WNT9A
Column: 41467_2025_57229_MOESM3_ESM.xlsx-MDM2i_IMR90_secretomes_FPKM-p53-assoc_SASP

Genes (32): APOE, B2M, BDNF, BMP2, C3, CCL2, CCL5, CXCL1, CXCL14, CXCL16, CXCL2, CXCL8, EBI3, EDN1, F8, FN1, IL11, IL18, IL1A, IL1B, IL6, KISS1, LIPG, MMP1, MMP3, NRG1, PENK, PLAU, SAA1, TNC, TNFSF15, VEGFC
Column: 41467_2025_57229_MOESM3_ESM.xlsx-MDM2i_IMR90_secretomes_FPKM-NFkB

Genes (1682): ABHD5, ACKR1, ACKR2, ACKR3, ACOD1, ACOX1, ACSL3, ACSL4, ACSS2, ACTN4, ACVR1C, ACVRL1, ADA, ADAR, ADCYAP1R1, ADGRE5, ADGRF5, ADORA2A, ADORA2B, ADRA1A, ADRA1B, ADRA1D, ADRB2, ADRB3, AGER, AGMAT, AGT, AGTR1, AGTRAP, AHCY, AHR, AIFM1, AIMP1, AIP, AIRE, AKR1B1, AKR1B10, AKT1, AKT2, ALAS1, ALDH1A2, ALDH3A1, ALDH3A2, ALK, ALKBH1, ALOX15, ALX1, AMELX, AMFR, AMH, ANGPT2, ANTXR2, ANXA1, APC, APEX1, APLNR, AR, AREG, ARG1, ARG2, ARID1A, ARID2, ARID4A, ARID4B, ARL3, ARNT, ARNT2, ARRB1, ARSA, ARTN, ASAH1, ASCC3, ATF1, ATF2, ATF3, ATF4, ATF5, ATF6, ATF7, ATG16L1, ATG7, ATM, ATN1, ATRX, AURKA, AURKB, AXL, B2M, B3GALT2, B3GNT2, B4GALNT1, B4GALT1, B4GALT6, BACH1, BACH2, BARX1, BARX2, BCL11A, BCL3, BCL6, BCOR, BDKRB2, BDNF, BHLHE40, BIRC3, BLK, BLM, BLVRA, BMAL1, BMI1, BMP10, BMP2, BMP4, BMP5, BMP6, BMP7, BMPR1B, BRAF, BRCA1, BRD2, BRD4, BRD7, BTG2, BTK, BTNL2, BTRC, BUB1B, C3AR1, C5, C5AR1, C5AR2, CALCR, CALR, CAMK2D, CAMK2G, CAMK4, CARM1, CASR, CAT, CAV1, CAV3, CAVIN1, CBFA2T3, CBFB, CBL, CBLB, CBLL1, CBX1, CBX2, CBX3, CBX5, CCL1, CCL11, CCL18, CCL2, CCL20, CCL22, CCL3, CCL5, CCN2, CCN3, CCN5, CCN6, CCND1, CCND3, CCR1, CCR2, CCR3, CCR5, CCRL2, CD14, CD163, CD2, CD200R1, CD244, CD274, CD28, CD36, CD38, CD3E, CD4, CD40, CD40LG, CD5, CD5L, CD69, CD70, CD74, CD79A, CD83, CD86, CDC42, CDK19, CDK2, CDK5, CDK5R1, CDK6, CDK9, CDKN1A, CDKN2A, CDKN2AIP, CDKN2B, CDX1, CDX2, CEBPA, CEBPB, CEBPD, CEBPE, CEMIP, CERK, CES1, CGAS, CHD1, CHD4, CHD7, CHEK1, CHEK2, CHI3L1, CHKA, CHKB, CHRM1, CHRM3, CHRM4, CHRNA5, CHRNA7, CHST15, CHUK, CIITA, CIRBP, CITED2, CKS2, CLCF1, CLEC11A, CLEC1B, CLEC2D, CLEC4A, CLOCK, CLPX, CMTM3, CMTM4, CNR1, CNR2, CNTF, COMMD3-BMI1, COP1, COPS5, COX4I1, CPEB1, CPT1B, CPT1C, CR1L, CR2, CREB1, CREB3L3, CREBBP, CREM, CRH, CRHR2, CRLF1, CRTC1, CRY1, CRY2, CSF1, CSF1R, CSF2, CSF2RA, CSF2RB, CSF3, CSF3R, CSHL1, CSK, CSNK1A1, CSNK2A1, CSNK2A2, CTBP1, CTBP2, CTCF, CTLA4, CTNNB1, CUL3, CUX1, CX3CL1, CX3CR1, CXADR, CXCL1, CXCL10, CXCL11, CXCL12, CXCL14, CXCL2, CXCL3, CXCL5, CXCL8, CXCR2, CXCR3, CXCR4, CYB5R4, CYBA, CYBB, CYLD, CYP11A1, CYP19A1, CYP1A1, CYP1A2, CYP1B1, CYP27A1, CYP27B1, CYP2C8, CYP2E1, CYP2J2, CYP3A4, CYP4A11, CYP4F2, CYP7A1, CYP8B1, CYSLTR1, DACH1, DAPK1, DAXX, DBP, DCAF1, DCLK1, DDIT3, DDOST, DDR1, DDR2, DDX17, DDX21, DDX5, DEK, DGAT1, DGCR8, DGKA, DGKE, DGKZ, DHX9, DICER1, DIO1, DIO2, DIO3, DKC1, DKK1, DLL1, DLX1, DLX3, DLX4, DMRT1, DNASE2, DNM2, DNMT3A, DNMT3B, DPYSL2, DPYSL3, DRD1, DRD2, DYRK1A, E2F1, E2F3, E2F4, E2F5, E2F7, E2F8, EAF2, EBF1, EBF4, EBI3, ECSIT, EDN1, EDNRA, EED, EEF1A2, EEF1D, EEF2K, EFEMP1, EFNA2, EFNA3, EFNA4, EFNA5, EGF, EGFR, EGLN1, EGLN3, EGR1, EGR2, EGR3, EGR4, EHF, EHHADH, EHMT1, EIF2A, EIF2AK1, EIF2AK2, EIF2AK3, EIF2AK4, EIF2B5, EIF2S1, EIF4B, EIF4E, EIF4EBP1, EIF4EBP2, EIF5A2, EIF6, ELAC2, ELF1, ELF4, ELK1, ELK3, ELL, ELL2, ELOA, ELOVL2, ELOVL3, ELOVL5, EN1, EN2, ENG, ENTPD1, EOMES, EP300, EPAS1, EPHA2, EPHB1, EPHX2, EPO, EPOR, ERBB2, ERBB3, ERBB4, EREG, ERG, ERN1, ERN2, ERO1A, ESR1, ESR2, ESRRA, ETS1, ETS2, ETV1, ETV4, ETV5, ETV6, EXOSC10, EZH2, F13B, F2R, F2RL1, F2RL3, F3, FA2H, FAM3B, FAS, FASLG, FASN, FBXL6, FBXO25, FBXO32, FBXW7, FCER1A, FCGR1A, FCGR2A, FCGR2B, FDPS, FECH, FEM1A, FEN1, FERMT3, FES, FEV, FFAR1, FFAR3, FGF1, FGF10, FGF18, FGF19, FGF2, FGF21, FGF3, FGF4, FGF7, FGF9, FGFR1, FGFR2, FGFR3, FGFR4, FH, FHIT, FHL2, FICD, FKBP10, FKBP1A, FKBP5, FLI1, FLT1, FLT3, FLT3LG, FMO3, FMR1, FOS, FOSB, FOSL1, FOSL2, FOXA1, FOXA2, FOXA3, FOXC1, FOXC2, FOXF1, FOXF2, FOXL1, FOXL2, FOXM1, FOXO1, FOXO3, FOXO4, FOXP1, FOXP3, FOXS1, FPR2, FSHR, FTO, FUT8, FYN, FZD2, FZD4, FZD7, FZD9, GABPA, GABPB1, GAL3ST1, GAPDH, GAS6, GATA1, GATA2, GATA3, GATA4, GATA6, GBP2, GBP5, GCH1, GCK, GCLC, GCNT1, GDF11, GDF15, GDF2, GDNF, GFI1, GFM2, GFRA2, GGCT, GH1, GHR, GIPR, GLB1, GLI1, GLI2, GLI3, GLIS1, GLIS2, GLRX, GLUD1, GMNN, GNA12, GNA13, GNA14, GNA15, GNAI2, GNAI3, GNAQ, GNAS, GNMT, GNPAT, GPBAR1, GPD1, GPER1, GPNMB, GPR132, GPR151, GPR15LG, GPR174, GPR176, GPR34, GPR37, GPR39, GPR84, GPRC5A, GPS2, GPX1, GRHL2, GRK3, GRM5, GRN, GRP, GRPR, GSK3B, GSR, GSTO1, GSTP1, GTF3A, GUCY1B1, HADH, HAND2, HAS2, HASPIN, HBEGF, HBP1, HCAR1, HCAR2, HDAC1, HDAC2, HDAC3, HDAC4, HDAC5, HDAC6, HDAC7, HDAC8, HDAC9, HDGF, HECTD2, HELLS, HEMK2, HERC2, HERC3, HEY1, HFE, HGF, HIBCH, HIC1, HIF1A, HIPK2, HIRA, HIVEP1, HK2, HLTF, HLX, HMG20A, HMGA1, HMGA2, HMGB1, HMGB2, HMGN1, HMMR, HMOX1, HNF1A, HNF1B, HNF4A, HNF4G, HNRNPAB, HNRNPD, HOXA10, HOXA11, HOXA13, HOXA3, HOXA5, HOXA7, HOXA9, HOXB3, HOXC6, HOXC8, HOXD10, HOXD13, HOXD3, HPGDS, HPSE, HRAS, HRH3, HSD11B1, HSD17B4, HSF1, HSPA5, HSPB8, HSPD1, HSPG2, HTATIP2, HTR7, HTT, HUNK, HUWE1, ICAM1, ICMT, ICOS, ID1, ID2, ID3, ID4, IDH2, IFI16, IFI30, IFIH1, IFNA2, IFNA4, IFNAR1, IFNB1, IFNE, IFNG, IFNGR1, IFNLR1, IFNW1, IGF1, IGF1R, IGF2, IGF2BP1, IGF2BP2, IGF2BP3, IGF2R, IHH, IKBKB, IKBKE, IKBKG, IKZF1, IKZF2, IL10, IL10RA, IL10RB, IL11, IL11RA, IL12A, IL12B, IL13, IL13RA2, IL15, IL15RA, IL17A, IL17B, IL17C, IL17F, IL17RA, IL17RB, IL18, IL1A, IL1B, IL1R1, IL1R2, IL1RN, IL2, IL20, IL21, IL21R, IL22, IL22RA2, IL23A, IL25, IL27, IL27RA, IL2RG, IL3, IL32, IL33, IL36A, IL36G, IL36R, IL38, IL4, IL4R, IL5, IL6, IL6R, IL6ST, IL7, IL7R, ILF2, ILF3, ILK, ING4, INHA, INHBA, INHBB, INHBE, INSR, IPMK, IRAK1, IRAK3, IRAK4, IRF1, IRF2, IRF2BP1, IRF2BP2, IRF3, IRF4, IRF6, IRF7, IRF8, IRF9, IRGM, IRS1, IRS2, IRX2, ITGA4, ITGA5, ITGAL, ITGAM, ITGAV, ITGB1, ITGB2, ITGB3, ITK, JADE2, JAG1, JAG2, JAK1, JAK2, JAK3, JMY, JUN, JUNB, JUND, KAT2A, KAT2B, KAT5, KAT7, KCNIP3, KDM1A, KDM2B, KDM3A, KDM3B, KDM4B, KDM4C, KDM4D, KDM5B, KDM6A, KDM6B, KDM8, KDR, KHSRP, KIDINS220, KIF3A, KISS1R, KIT, KITLG, KL, KLB, KLF1, KLF10, KLF11, KLF13, KLF15, KLF16, KLF2, KLF3, KLF4, KLF5, KLF6, KLF8, KMT2A, KMT2D, KMT5A, KRAS, KSR1, L2HGDH, LAMA4, LAMB2, LATS2, LCK, LDB1, LDB2, LDHA, LDHB, LEF1, LEP, LEPR, LGR4, LGR5, LHX1, LIF, LILRB1, LILRB3, LIPA, LIPE, LIPG, LMO2, LOXL1, LOXL2, LOXL3, LPAR5, LPCAT3, LPL, LRAT, LRP1, LRP1B, LRP5, LRP6, LRRK2, LSS, LTA, LTB, LTB4R, LTB4R2, LTBR, LY96, LYL1, LYN, LYZ, MAD2L2, MAFA, MAFB, MAGI1, MAML1, MAOA, MAP2K1, MAP2K2, MAP2K4, MAP2K5, MAP2K6, MAP2K7, MAP3K1, MAP3K14, MAP3K4, MAP3K5, MAP3K7, MAP3K8, MAPK1, MAPK14, MAPK3, MAPK7, MAPK8, MAPK9, MAPKAPK2, MAPKAPK3, MAS1, MASTL, MAT1A, MAT2A, MAX, MBD1, MBD2, MBOAT7, MDK, MDM2, MDM4, ME1, MECOM, MECP2, MED1, MED13, MED14, MED16, MED24, MEF2C, MEF2D, MEIS1, MEIS2, MELK, MEN1, MEOX2, MERTK, MET, METTL14, METTL16, METTL3, MFN2, MGA, MGAT3, MGAT5, MGLL, MIB1, MIF, MITF, MKNK1, MLX, MLXIPL, MNT, MRAS, MRGPRX3, MRTFA, MRTFB, MSC, MSH2, MSR1, MST1R, MSTN, MSX1, MSX2, MTA1, MTA2, MTA3, MTDH, MTO1, MTOR, MXD1, MXI1, MYB, MYBL2, MYC, MYCN, MYF6, MYH10, MYH9, MYOD1, MYRF, MZF1, N4BP1, N4BP2L2, NAB2, NAE1, NAMPT, NCF1, NCF4, NCOA1, NCOA2, NCOA3, NCOA4, NCOA6, NCOR1, NCOR2, NCR1, NDRG1, NDST1, NDUFA13, NDUFS4, NEDD4, NEIL2, NEU1, NEU3, NFAT5, NFATC1, NFATC2, NFATC3, NFE2, NFE2L2, NFIA, NFIC, NFIL3, NFIX, NFKB1, NFKB2, NFKBIA, NFKBIB, NFKBIZ, NFYA, NFYB, NGF, NGFR, NHLH2, NIPBL, NKX2-1, NKX2-3, NKX3-1, NKX3-2, NLGN1, NLRP1, NLRP10, NLRP3, NME1, NODAL, NOG, NOS2, NOS3, NOSTRIN, NOTCH1, NOTCH2, NOTCH3, NOTCH4, NOX1, NOX4, NPAS2, NPM1, NPR1, NQO1, NQO2, NR0B2, NR1D1, NR1D2, NR1H2, NR1H3, NR1H4, NR1I2, NR1I3, NR2F1, NR2F2, NR3C1, NR3C2, NR4A1, NR4A2, NR4A3, NR5A1, NR5A2, NRAS, NRG1, NRG2, NRIP1, NRP1, NRP2, NRTN, NSD2, NSD3, NSUN3, NSUN6, NTRK1, NTRK2, NTRK3, NUDT22, NUPR1, ODC1, OGA, OGDH, OGG1, OGT, OLR1, ONECUT1, ONECUT2, OPA1, OPRM1, OSM, OSMR, OSTF1, OVOL1, OVOL2, OXSR1, OXTR, P2RY2, P2RY6, PADI2, PADI4, PAFAH1B1, PAK1, PAK2, PAK3, PAPOLA, PARG, PARK7, PARP1, PARP10, PARP14, PARP2, PARP9, PAX3, PAX5, PAX8, PBX1, PBX2, PCGF2, PCK1, PCYT2, PDCD1, PDE3B, PDE6B, PDGFB, PDGFRA, PDK1, PDK2, PDK4, PDLIM1, PDPK1, PDX1, PELI2, PELI3, PER1, PER2, PF4, PFKFB3, PFKP, PGF, PGK1, PGR, PGRMC1, PHB1, PHB2, PHGDH, PHLPP1, PHLPP2, PIAS1, PIAS2, PIAS4, PIK3C3, PIK3CA, PIK3CG, PIK3R1, PIM1, PIM2, PIN1, PINK1, PIWIL1, PKM, PKNOX2, PLA2G10, PLA2G1B, PLA2G2A, PLA2G2D, PLA2G2E, PLA2G4A, PLA2G4E, PLA2G7, PLAG1, PLAUR, PLCD1, PLCG1, PLCG2, PLCL1, PLD1, PLD3, PLK1, PLK2, PLK4, PML, PNKP, PNP, PNPLA1, PNPLA2, PODXL, POLB, POLR2A, POLR3G, POLRMT, POR, POU2AF1, POU2F1, POU2F2, POU4F1, POU4F2, POU5F1, PPARA, PPARD, PPARG, PPARGC1A, PPARGC1B, PPBP, PPID, PPIF, PRDM1, PRDM16, PRDX1, PRDX5, PRKAA1, PRKAA2, PRKAG3, PRKAR1A, PRKAR2B, PRKCA, PRKCB, PRKCD, PRKCE, PRKCH, PRKCI, PRKCQ, PRKD1, PRKDC, PRKG1, PRKG2, PRKN, PRL, PRLR, PRMT1, PRMT2, PRMT5, PRMT7, PROKR1, PROX1, PRRX1, PTAFR, PTBP1, PTCH1, PTGER2, PTGER4, PTGES, PTGIS, PTGS1, PTGS2, PTH1R, PTK2, PTK2B, PTK6, PURA, PXDN, PYCARD, PYCR1, PYGL, RAB25, RAB27A, RAB4A, RAB7A, RABGEF1, RAC1, RAC2, RAD21, RAD51, RAF1, RAG1, RAG2, RAI14, RALA, RAMP3, RAP1A, RARA, RARB, RARRES2, RAX, RB1, RBL1, RBM14, RBM39, RBPJ, RBPJL, RBX1, RC3H1, REL, RELA, RELB, RET, RGS1, RGS10, RGS2, RGS4, RGS5, RGS6, RHEB, RHO, RHOA, RHOB, RHOH, RHOV, RIGI, RING1, RIPK1, RIPK2, RIPK3, RLIM, RNASEL, RND3, RNF11, RNF111, RNF126, RNF187, RNF2, RNF20, RNF31, RNF34, RNF40, RNF43, RNF5, ROCK2, ROR1, RORA, RORC, RPS6KA2, RPS6KA5, RPSA, RRAD, RRAS2, RRM1, RRM2, RRM2B, RRP1B, RUNX1, RUNX1T1, RUNX2, RUNX3, RUVBL1, RXRA, RXRB, RXRG, RYBP, S1PR2, S1PR3, S1PR4, SALL4, SAMD8, SARM1, SATB1, SCD, SCGB1A1, SCTR, SDC1, SDCBP, SDHA, SDHB, SELE, SELL, SELP, SERPINC1, SESN2, SFRP1, SFRP4, SFRP5, SGK1, SH3RF2, SHOX2, SIAH1, SIAH2, SIGIRR, SIGLEC8, SIGMAR1, SIM1, SIN3A, SIN3B, SIRPA, SIRT1, SIRT2, SIRT3, SIRT4, SIRT6, SIX1, SKIC2, SLFN12L, SMAD1, SMAD2, SMAD3, SMAD4, SMAD5, SMAD6, SMAD7, SMARCA2, SMARCA4, SMARCA5, SMARCAL1, SMARCB1, SMARCC1, SMARCE1, SMC1A, SMC3, SMO, SMPD1, SMURF2, SNAI1, SNAI2, SNCA, SND1, SNW1, SOD1, SOD2, SOD3, SOX1, SOX10, SOX11, SOX2, SOX3, SOX4, SOX9, SP1, SP100, SP110, SP2, SP3, SPDEF, SPEN, SPHK1, SPHK2, SPI1, SPIB, SPP1, SPZ1, SQSTM1, SRA1, SRC, SRD5A1, SRD5A2, SREBF1, SREBF2, SRF, SRSF2, SS18, SSTR2, ST6GAL1, ST6GALNAC1, ST8SIA1, STAT1, STAT2, STAT3, STAT4, STAT5A, STAT5B, STAT6, STC1, STK11, STK24, STK26, STK36, STK39, STK4, STK40, STS, STUB1, SUCLG1, SULF2, SULT1E1, SUV39H1, SUZ12, SYK, TAB1, TAF4, TAF4B, TAFAZZIN, TAL1, TARDBP, TAS1R3, TASL, TBK1, TBL1X, TBL1XR1, TBX2, TBX21, TBX3, TBX5, TCF12, TCF3, TCF4, TCF7L1, TCF7L2, TCIRG1, TCL1A, TDRD3, TEAD4, TEK, TERF2, TERT, TET1, TET2, TET3, TFAM, TFAP2A, TFAP2C, TFAP4, TFCP2, TFDP1, TFE3, TFEB, TFEC, TGFA, TGFB1, TGFB1I1, TGFB2, TGFB3, TGFBR1, TGFBR2, TGFBR3, TGIF1, TGIF2, TGM2, TH, THBD, THPO, THRA, THRAP3, THRB, TIMP1, TLE1, TLR2, TLR3, TLR4, TLR5, TLR7, TLR9, TMT1A, TNF, TNFAIP3, TNFRSF11B, TNFRSF14, TNFRSF17, TNFRSF18, TNFRSF1A, TNFRSF1B, TNFRSF8, TNFRSF9, TNFSF10, TNFSF11, TNFSF12, TNFSF13B, TNFSF14, TNFSF15, TNKS, TOP1, TOP1MT, TOP2A, TOP3A, TOX, TP53, TP63, TP73, TPH1, TRA, TRAF2, TRAF3, TRAF3IP2, TRAF6, TRAIP, TRAP1, TRB, TREM1, TREM2, TREX1, TRHR, TRIB3, TRIM13, TRIM24, TRIM28, TRIM29, TRIM3, TRIM31, TRIM37, TRIM38, TRIP13, TRPM7, TRPS1, TSC22D3, TSHZ3, TSPO, TWIST1, TWIST2, TWNK, TXN, TXN2, TXNDC5, TXNRD1, TYK2, TYR, TYRO3, TYROBP, UBE2C, UBE2E2, UBE2O, UBE2V1, UBE3A, UBE4B, UGDH, UHRF1, ULBP1, UPF1, USF1, USF2, VAV2, VAV3, VCAM1, VCP, VDR, VEGFA, VEGFB, VEGFC, VEGFD, VHL, VIPR1, WBP2, WFS1, WNT1, WNT3A, WNT4, WNT5A, WNT7A, WRN, WSB1, WT1, WWC1, WWOX, WWTR1, XDH, XRCC5, YAP1, YBX1, YEATS4, YOD1, YY1, ZBED2, ZBED6, ZBTB10, ZBTB16, ZBTB17, ZBTB18, ZBTB20, ZBTB33, ZBTB48, ZBTB7A, ZC3H12A, ZDHHC12, ZEB1, ZEB2, ZFP36, ZFP36L2, ZFP91, ZFPM1, ZIC2, ZIC5, ZMIZ1, ZMIZ2, ZNF148, ZNF202, ZNF281, ZNF32, ZNF423, ZNF451, ZNF507, ZNF521, ZNRF3, ZXDC
Column: 41467_2025_57229_MOESM4_ESM.xlsx-Effect_of_age_IPA-2000-2024_QIAGEN_All_rights_reserved

Genes (945): ACKR2, ACOD1, ACOX1, ADAR, ADCY2, ADCY5, AGAP2, AGMAT, AGT, AHR, AIP, AIRE, AKR1B10, AKR1C3, AKT1, ALOX15, AMFR, AMHR2, ANGPT1, ANGPT2, ANXA1, APBB1, APC, AR, ARG2, ARID1A, ARID2, ARID3A, ARNT, ARNT2, ASB9, ATF2, ATF3, ATF4, ATF6, ATG7, ATN1, AURKAIP1, B2M, B4GALNT1, BCL6, BCL6B, BCO1, BCO2, BCOR, BHLHE40, BIRC7, BMP10, BMP4, BMP7, BMPR2, BRD2, BRD4, BRD7, BRMS1, BTK, BTNL2, BTRC, C5, C5AR1, C5AR2, CALCOCO1, CALR, CAV1, CBFA2T3, CBFB, CBL, CBX5, CCDC62, CCL2, CCL20, CCL3, CCL5, CCN5, CCR1, CCR2, CCR5, CD2, CD247, CD28, CD36, CD38, CD40, CD40LG, CDC42, CDC42BPB, CDK19, CDK20, CDK5, CDK5R1, CDK6, CDKL2, CDKN1A, CDKN2A, CEBPA, CEBPB, CEBPE, CGAS, CH25H, CHEK2, CHFR, CHI3L1, CHUK, CIITA, CITED2, CLC, CLEC1B, CLEC2D, CLEC4A, CLOCK, CLUH, CMPK2, CMTM3, CNOT7, CNTF, COP1, COPS5, CPAP, CPT1B, CR2, CREB1, CREB3L2, CREB3L3, CREBBP, CREM, CSF1, CSF1R, CSF2, CSF2RA, CSF3, CSF3R, CSHL1, CSK, CSNK2A1, CTBP1, CTBP2, CTCF, CTNNB1, CUL2, CUX1, CX3CL1, CXCL10, CXCL12, CXCL8, CXCR3, CYBB, CYP19A1, CYP27A1, CYP2C9, CYP2E1, CYP2J2, CYP46A1, CYP4F2, CYP51A1, CYP7A1, DAGLA, DAXX, DCLK1, DDX25, DDX5, DGAT1, DGKZ, DHCR24, DHX36, DICER1, DIO3, DIRAS3, DKK1, DLL1, DMTF1, DNASE2, DNMT1, DNMT3A, DNMT3B, DPF2, DRD2, E2F1, E2F8, E4F1, EBF1, EBI3, ECSIT, EDN1, EEF1A2, EFEMP1, EGF, EGFR, EGLN1, EGR1, EGR2, EGR3, EHD4, EIF2AK2, EIF2AK3, EIF2S1, EIF3J, EIF4E, EIF4EBP1, EIF4EBP2, EIF6, ELF1, ELF4, ELOB, ELOVL3, ELOVL5, ENG, ENPP1, EP300, EPAS1, EPHA2, EPO, EPOR, ERBB2, ERBB3, ERG, ERN1, ESR1, ESR2, ESRRA, ESRRG, ETS1, ETS2, ETV3, ETV4, ETV5, ETV6, ETV7, EXO1, EXT1, EZH2, F2R, F3, FANCL, FAS, FBXO22, FBXW7, FBXW8, FCGR1A, FCGR2A, FDFT1, FECH, FEN1, FERD3L, FFAR3, FGF10, FGF19, FGF2, FGF21, FGF7, FGFR2, FGFR3, FGFR4, FHL2, FICD, FLI1, FLT3, FLT3LG, FMR1, FOS, FOSL1, FOXA2, FOXA3, FOXC1, FOXC2, FOXM1, FOXO1, FOXO3, FOXO4, FOXP1, FZD9, FZR1, GABPB1, GAPDH, GAS6, GATA1, GATA2, GATA3, GATA4, GATA6, GBP2, GDNF, GFI1, GHRL, GLA, GLB1, GLUL, GMNN, GNA15, GNAI2, GNAQ, GNAS, GNMT, GNPAT, GPD1, GPER1, GPR151, GPR15LG, GPR174, GPR34, GPX6, GPX8, GRN, GSTO1, GTPBP4, GUCY1B1, GUSB, HAS2, HBEGF, HDAC1, HDAC3, HDAC5, HDAC8, HECTD2, HERC2, HEXIM1, HFE, HGF, HIF1A, HIPK2, HIVEP1, HK1, HLX, HMG20A, HMGA1, HMGA2, HMGB1, HMOX1, HNF1A, HNF1B, HNF4A, HOXA10, HOXA3, HOXA4, HOXB13, HOXC8, HOXD10, HRAS, HRH3, HSF1, HSF2, HSPA5, HTT, HUWE1, ID1, ID2, ID3, IDH2, IFI16, IFI30, IFIH1, IFNA17, IFNA2, IFNA4, IFNAR1, IFNB1, IFNG, IFNGR1, IFNK, IFNL1, IFNL4, IGF1, IGF1R, IGF2, IGF2BP3, IHH, IKBKB, IKBKE, IKBKG, IKZF1, IKZF2, IKZF3, IL10, IL10RA, IL12A, IL12B, IL13, IL15, IL17A, IL18, IL1A, IL1B, IL1RN, IL2, IL21, IL27, IL27RA, IL2RG, IL3, IL32, IL33, IL36G, IL4, IL5, IL6, IL6ST, IL7, ILF3, ILK, ING1, INHBA, INSR, IRAK3, IREB2, IRF1, IRF2, IRF2BP2, IRF3, IRF4, IRF5, IRF6, IRF7, IRF8, IRF9, IRGM, ITGA4, ITGA5, ITGAV, ITGB1, ITK, JADE2, JAG1, JAK1, JAK2, JMJD6, JUN, JUNB, JUND, KAT2A, KAT2B, KAT5, KDM1A, KDM3A, KDM3B, KDM4A, KDM4D, KDM6B, KIF3A, KIT, KITLG, KLF1, KLF11, KLF2, KLF3, KLF4, KLF5, KLF6, KLRC2, KMT2D, KMT5B, KRAS, L2HGDH, LCK, LDB1, LDHA, LEF1, LEP, LEPR, LGR5, LHX1, LILRB3, LIPA, LMO2, LRP1, LRP1B, LRP6, LRRK2, LSS, LTA, LTBR, LYPLA2, LYZ, MACC1, MAF, MAFA, MAOA, MAP2K1, MAP2K5, MAP2K7, MAP3K1, MAP3K8, MAP4K4, MAPK1, MAPK10, MAPK14, MAPK7, MAPK8, MAPK9, MAPKAPK2, MAS1, MASTL, MAX, MDM2, MDM4, MED1, MEF2A, MEF2C, MELK, MERTK, MET, METTL3, MGA, MGAT3, MGAT4A, MIB2, MKNK1, MLXIPL, MNT, MOGAT1, MRGPRX3, MRTFA, MRTFB, MSC, MST1, MTA3, MTDH, MTO1, MTOR, MXD1, MYB, MYBL2, MYC, MYCN, MYOD1, MZF1, NACC2, NAE1, NAMPT, NCOA1, NCOA2, NCOA3, NCOA4, NCOR1, NCOR2, NDRG1, NDUFA13, NDUFV1, NEDD4, NEDD8, NEU1, NEU3, NFAT5, NFATC1, NFATC2, NFE2L2, NFKB1, NFKB2, NFKBIA, NFYA, NFYB, NFYC, NGFR, NKX2-1, NKX2-3, NLGN1, NLRC5, NLRP3, NMNAT1, NOLC1, NONO, NOP58, NOS2, NOSTRIN, NOTCH1, NOTCH2, NOX4, NPR1, NQO1, NR0B2, NR1H2, NR1H3, NR1H4, NR1I2, NR1I3, NR2F2, NR3C1, NR3C2, NR4A1, NR5A1, NR5A2, NRAS, NRF1, NRG1, NRIP1, NRL, NRP1, NSD2, NSUN6, NTRK1, NUPR1, OAT, OBSCN, ODC1, OGA, OGT, OLR1, ONECUT1, OSM, OSMR, OTUB1, OTUB2, OVOL1, OVOL2, PAK1, PAK2, PAK4, PARP1, PARP9, PAX3, PAX5, PDCD1, PDE5A, PDE8A, PDX1, PER1, PF4, PGR, PHF6, PIK3C3, PIK3CA, PIK3CG, PIK3R5, PIK3R6, PIM1, PIM3, PIN1, PIP5K1B, PKM, PLA2G2A, PLA2G2D, PLA2G4E, PLA2G7, PLAUR, PLCG2, PLSCR1, PLXNA2, PML, PMS2, PNPLA1, PNPLA2, PNPT1, POLE2, POR, POU2AF1, POU2F1, POU2F2, POU5F1, PPARA, PPARD, PPARG, PPARGC1A, PPARGC1B, PRDM1, PRDM16, PRDM4, PRKAA1, PRKAA2, PRKAG3, PRKCD, PRKCI, PRKDC, PRL, PRMT5, PROP1, PROX1, PTGER2, PTGER4, PTGES, PTGES2, PTGS1, PTGS2, PTH1R, PTK2, PTN, PTTG1, PURA, PXDN, PYGL, RAB27A, RAB4A, RABGEF1, RAC1, RAC2, RAF1, RAG1, RAG2, RARA, RARB, RARRES2, RARS1, RB1, RBCK1, RBM39, RBPJ, RC3H1, RELA, RELB, REM2, RET, RFX5, RGS10, RGS2, RGS5, RGS6, RHO, RIGI, RIPK1, RIPK2, RLIM, RNASEH2A, RNF185, RNF187, RNF31, RNF5, ROCK2, RORA, RORC, RPSA, RRAD, RRAS2, RRP1B, RUNX1, RUNX1T1, RUNX2, RUNX3, RXRA, RXRG, S1PR1, SALL4, SATB1, SCD, SECISBP2, SELL, SEPHS1, SEPTIN9, SERPINC1, SETD2, SETD7, SFRP1, SFRP4, SIAH1, SIAH2, SIGLEC8, SIM1, SIRT1, SIRT2, SIRT3, SIRT4, SIRT6, SKIC2, SLFN12, SLFN12L, SMAD3, SMAD4, SMARCA4, SMARCA5, SMARCAL1, SMARCB1, SMC1B, SNAI1, SNAI2, SNCA, SND1, SOD1, SOX1, SOX11, SOX2, SOX3, SOX4, SOX9, SP1, SP110, SP3, SPHK1, SPHK2, SPI1, SPP1, SPZ1, SRC, SREBF1, SREBF2, SRF, SRSF2, SSB, SSRP1, ST6GAL1, ST6GALNAC1, ST8SIA1, STAMBPL1, STAT1, STAT2, STAT3, STAT4, STAT5A, STAT5B, STAT6, STEAP4, STK10, STK11, STK26, STK3, STK35, STK39, STK4, STK40, STS, STUB1, SUMO2, SUPT16H, SUZ12, SYK, TADA2B, TAFAZZIN, TARDBP, TASL, TBK1, TBX21, TBX3, TBX5, TCF12, TCF3, TCF4, TCF7, TCF7L2, TCFL5, TCL1A, TDRD3, TEAD1, TEAD2, TEAD3, TEAD4, TERF2, TERT, TET2, TET3, TFAP2C, TFAP4, TFDP1, TFE3, TFEB, TGFA, TGFB1, TGFB2, TGFBR1, TGFBR2, TGM2, THOC1, THPO, THRA, THRB, TLR2, TLR3, TLR4, TLR7, TLR9, TNF, TNFRSF11A, TNFRSF1A, TNFRSF1B, TNFSF10, TNFSF11, TNFSF12, TNFSF13B, TNFSF15, TNK1, TOX2, TP53, TP63, TP73, TPH1, TRAF2, TRAF3, TRAF6, TRAP1, TREM2, TREX1, TRIM14, TRIM2, TRIM21, TRIM24, TRIM28, TRIM38, TRIP12, TRPM7, TRRAP, TSC22D1, TSC22D3, TSPAN17, TSPO, TWIST1, TWIST2, TXN2, TXNDC5, TYK2, TYRO3, TYROBP, UBA1, UBA3, UBE2I, UBE2L3, UBE2O, UBR5, UBTF, ULK1, UROS, USF1, VCAM1, VEGFA, VENTX, VHL, WFS1, WNT1, WNT3A, WNT4, WNT5A, WT1, WWC1, WWTR1, XBP1, XDH, XIAP, YAP1, YBX3, YOD1, YY1, ZAP70, ZBED2, ZBED6, ZBTB10, ZBTB16, ZBTB32, ZBTB7B, ZC3H12A, ZEB1, ZEB2, ZFP36, ZFP36L2, ZFP91, ZFPM1, ZMIZ2, ZNF148, ZNF202, ZNF263, ZNF319, ZNF395, ZNF423
Column: 41467_2025_57229_MOESM4_ESM.xlsx-Effect_of_drug_IPA-2000-2024_QIAGEN_All_rights_reserved

Genes (13): ATF3, BBC3, CXCL8, DRAM1, GADD45A, IL6, L3MBTL2, MDM2, PPM1D, PRDM1, SUSD6, TIGAR, XPC
Column: 41467_2025_57229_MOESM6_ESM.xlsx-Sheet1-Target

Paper: PMC11882782 (part 3 of 3)
